Source: Rummagene, which extracts columns of genes from supplementary tables. Genes are given as human symbols even where the study used another organism, and not in the table's order.

Genes (7): CTSD, GBA1, LAMP1, LAMP2, OAZ1, SCARB2, TFEB
Column: 12035_2018_1090_MOESM3_ESM.docx-0-Target
Caption: (DOCX 18.7 KB)

Paper: PMC6400877
